Source: Rummagene, which extracts columns of genes from supplementary tables. Genes are given as human symbols even where the study used another organism, and not in the table's order.

Genes (16): ATF6, CCN6, GNMT, GPC6, GRIA4, GSTP1, KLRF1, LRRN1, MICB, MSMB, NCF2, PDE4D, PIM1, SPINT2, TPST1, ZHX3
Column: v1.xml-Table_4-Unnamed_0

Paper: PMC11576251
